Paper: PMC3018892
Source: Rummagene, which extracts columns of genes from supplementary tables. Genes are given as human symbols even where the study used another organism, and not in the table's order.

Column: bmi-2010-153.nxml--GENE
Caption: curves based on the univariate Cox PH model. As shown in Figure 1 and **Table 4**  Log-hazard ratios computed from the univariate model coefficients for each glioma group (AO_O as grade 1/2, AA as grade 3 and GBM as grade 4)PROM1ABCG2MELKBMI1MSI1PAX6PTENVEGFACDK4EGFRMMP2IGFBP2RPS9
Genes (13): ABCG2 BMI1 CDK4 EGFR IGFBP2 MELK MMP2 MSI1 PAX6 PROM1 PTEN RPS9 VEGFA
